Paper: PMC10651869
Gene lists read by software from the paper's tables and supplementary files (Rummagene). Names were converted to human gene symbols, whatever the organism studied; row order is not kept.

Column: main.nxml--Kinase
Caption: >100-fold selectivity vs TEC, and was 500-fold selective for BTK over the other targets (**Table 2**)  Selectivity of pirtobrutinib in cell-based assaysBTKTECBRK/PTK6TXKYES1CSKFYNERBB4MEK1/MEK2
Genes (7): ERBB4 BTK TEC TXK YES1 FYN CSK
